Paper: PMC5968562
Source: Rummagene, which extracts columns of genes from supplementary tables. Genes are given as human symbols even where the study used another organism, and not in the table's order.

Column: 12964_2018_Article_236.nxml--Gene
Caption: [144]. Similarly, CK1α phosphorylates non-structural protein 5A (NS5A) of hepatitis C virus (HCV) at Ser**2**  Substrates of human CK1α in various biological eventsIFNAR1IFNGR1NS5ANS5NSP5hnRNP C1/C2Star-PAP, RBM21AGO2LSD1PHLPP1RAPGEF2RXRαBid
Genes (11): IFNAR1 AGO2 RXRA RAPGEF2 KDM1A RAF1 HNRNPC SPECC1 IFNGR1 TUT1 PHLPP1

Column: 12964_2018_Article_236.nxml--Protein
Genes (8): PHLPP1 AGO2 IFNGR1 KDM1A SPECC1 RAPGEF2 RAF1 IFNAR1
